Paper: PMC12327280
Gene lists read by software from the paper's tables and supplementary files (Rummagene). Names were converted to human gene symbols, whatever the organism studied; row order is not kept.

Column: fruro-03-1257368.nxml-Table_2-Gene_name
Genes (9): ZNF141, SEC63, FLT1, FLG, AGFG1, RPGRIP1L, NES, SETD2, BMP4

Column: Table_1.docx-0-Gene_name
Genes (11): RPGRIP1L, C5, AGFG1, SPATA31C2, VCX, NES, TRIML1, ZNF141, SEC63, PRDM6, FLG

Column: Table_1.docx-1-Gene_name
Genes (35): SETD2, NRG1, SEMA3C, NES, RBM15, DCHS1, WLS, BMP4, HOXD4, SPINT1, LRP2, NLRP5, CENPF, BTBD7, ACE, ARID2, ROR2, COL19A1, AMER3, FLT1, ADAM18, TDRD9, COL2A1, MYO7B, MMP17, PKDCC, MFN2, RET, ADGRV1, GLI1, COL5A1, HLX, FLG, RBBP6, HEG1

Column: Table_1.docx-2-Gene_name
Genes (7): SEC63, ZMYM3, MSGN1, NES, RPGRIP1L, MPZL2, AGFG1

Column: Table_1.docx-3-Gene_name
Genes (44): AHI1, CREM, MTR, LHX3, DNAH5, BCAN, FLNB, NEB, SEMA4G, FOXD4L3, FLT1, GDF5, TGFBR3, BMP4, MECP2, ATP8A2, DUOX2, ENAM, TTN, ALS2, ITGA6, CHD7, FRAS1, ECE1, CACNA1C, HSPG2, ZNF141, PRELP, ZFPM2, AFF3, WDR62, PGF, OBSCN, PDGFD, ADAD1, PCDH15, AK8, KLHL26, SETD2, UNC45B, PRDM1, HSF1, PKD1, FLG
